Source: Rummagene, which extracts columns of genes from supplementary tables. Genes are given as human symbols even where the study used another organism, and not in the table's order.

Genes (6): CD274 CXCL5 HGFAC ITPKA MST1 NADK
Column: main.nxml--Outcomes
Caption: of the circulating protein with IBD and its subtypes shared causal variants in IIBDGC (**Table 1**)  Mendelian randomization analysis and colocalization of circulating proteins with inflammatory bowel disease and its subtypes in IIBDGCOR (95% CI)aIBDHGFACNADKUCMST1ITPKACXCL5CD274

Genes (91): A2ML1 ACY1 ADH6 ADK ANXA5 APOL3 APP AS3MT B3GALT6 BPI C7 CALCB CCS CD274 CHRDL2 CLSTN1 CPNE1 CXCL11 CXCL16 CXCL5 CXCL8 CXCL9 DEF6 DHX58 DSC2 EIF4B ENPEP ENTPD6 ERAP1 ESM1 ESS2 FAM177A1 FAS FBLN1 FGFBP3 GLIPR1 GLRX3 GZMK HADH HEBP1 HGFAC HMGA1 HPSE HTATIP2 HYAL1 ICAM5 IGLL1 IL27RA IL2RA IL7R INHBC INSR ITGA2 ITIH3 ITPKA KLB LRP4 MAN2B2 MATN4 MPPED2 MST1 NADK NCAM2 NETO1 NSF PARK7 PDCD1LG2 PLXNB2 POSTN PRKCB PRSS22 PSMD9 RET RGMA RNASE2 RPS10 SEMA3G SERPINA1 SERPINB5 SERPINF1 SFRP1 STAT3 TCL1A TMEM106A TMEM132A TNFRSF17 TREML2 UGDH VSIR WFDC5 WIF1
Column: mmc1.xlsx-Supplementary_Table_2-Unnamed_2
Caption: Supplementary Tables

Genes (6): HGFAC HMGA1 HYAL1 MST1 NADK STAT3
Column: mmc1.xlsx-Supplementary_Table_3-Unnamed_2
Caption: Supplementary Tables

Genes (90): APOL3 B3GALT6 B4GALT6 BPI C7 C9 CALCB CALCOCO2 CAT CDKN2D CKMT1A CSF2RB CTSF CTSO CXCL11 CXCL16 CXCL9 CYTL1 DHX58 EIF4B ENPP6 ENTPD5 ENTPD6 ERAP2 ESM1 ESS2 EVL FAH FAM177A1 FAM3D FAS FLRT3 GALNT16 GAPDH GLIPR1 GSTZ1 GZMK HGFAC HYAL1 ICAM5 IL17RA IL2RA KIT KLB LIMA1 MANBA MDGA1 MFNG MINPP1 MPPED2 MST1 NADK NAGLU NPTX1 NPTXR NSF NSFL1C NTF3 PARK7 PDE4A PDXK PLCG1 PLXNB2 POSTN PRKCB PSMD9 PTHLH RET RGMA RNASE6 ROBO2 SCIN SEMA3G SERPINF1 SFRP1 SH3BP2 SIRPA SMPD1 SPDEF SPINT3 STAT3 TCN1 TLR1 TMEM106A TNFRSF17 TREML1 TREML2 TXNDC5 UBE2C VWA1
Column: mmc1.xlsx-Supplementary_Table_4-Unnamed_2
Caption: Supplementary Tables

Genes (85): A2ML1 ACY1 ANXA5 ARHGEF25 ARL3 ART3 AS3MT B3GALT6 CALCB CBLN1 CCS CD274 CHKB CPB2 CPNE1 CRELD1 CXCL16 CXCL5 CXCL8 CXCL9 DEF6 DNAJC17 ENO3 ENPEP ERAP1 ESM1 FAS FBLN1 FKBP4 GSS HADH HGFAC HMGA1 HPSE HTATIP2 HYAL1 IGLL1 IL27RA IL2RA IL7R INHBC INSR ITGA2 ITIH1 ITPKA LARGE1 LRIG3 LRP4 LRPAP1 MANBA MAP1LC3A MAPK3 MAX MPO MST1 MXRA7 NAAA NADK NCAM2 NFKB1 NLGN2 OSMR PARK7 PDCD1LG2 PNLIP PRKCB PRSS22 QDPR RNASE2 RPS10 SAA4 SEMA3G SHMT1 SIRPG SLPI SNAP29 SPDEF STAT3 SULT1A3 TLR2 TREM2 UGDH VSIR VWC2 WIF1
Column: mmc1.xlsx-Supplementary_Table_5-Unnamed_2
Caption: Supplementary Tables

Genes (7): CD274 CXCL5 ERAP1 HMGA1 ITPKA MST1 STAT3
Column: mmc1.xlsx-Supplementary_Table_6-Unnamed_2
Caption: Supplementary Tables

Genes (14): ADAM15 CALCB CD160 CXCL16 CXCL5 CXCL9 ERAP2 GCKR HGFAC HSF1 NQO1 PARK7 PTK2B TIMD4
Column: mmc1.xlsx-Supplementary_Table_7-Unnamed_2
Caption: Supplementary Tables

Genes (16): CISD2 CXCL9 ERAP2 FLRT3 HP HSD17B8 IFNGR2 IL12B IL2RA RSPO3 SNRPA STAT3 TIMD4 TNFRSF6B UBE2D3 WWOX
Column: mmc1.xlsx-Supplementary_Table_8-Unnamed_2
Caption: Supplementary Tables

Genes (21): ACADM ARHGAP30 CARD9 CGREF1 CXCL5 DCTPP1 DPYSL5 ERAP1 FIS1 GPN1 HGFAC INHBC ITPKA LY75 NFKB1 NQO1 NRBP1 PSG7 SLC30A3 SNX17 VSIR
Column: mmc1.xlsx-Supplementary_Table_9-Unnamed_2
Caption: Supplementary Tables

Paper: PMC9986512
